Gene lists read by software from the paper's tables and supplementary files (Rummagene). Names were converted to human gene symbols, whatever the organism studied; row order is not kept.

Genes (19): AKNA BIRC3 CCL2 CD83 CIITA ICAM1 IL2RA IRF1 LTB MYO9B NFKB2 PSMB9 RELB RNF166 SH3TC1 SLC2A6 TBXAS1 TNFAIP3 TNIP1
Column: 41523_2022_450_MOESM17_ESM.xlsx-Sheet1-TCGA_NFKB_Signature
Caption: Supplementary File 4_Human NFKB gene signatures

Genes (199): ABCA1 ACKR3 AREG ATF3 ATP2B1 B4GALT1 B4GALT5 BCL2A1 BCL3 BCL6 BHLHE40 BIRC2 BIRC3 BMP2 BTG1 BTG2 BTG3 CCL2 CCL20 CCL4 CCL5 CCN1 CCND1 CCNL1 CCRL2 CD44 CD69 CD80 CD83 CDKN1A CEBPB CEBPD CFLAR CLCF1 CSF1 CSF2 CXCL10 CXCL11 CXCL2 CXCL3 CXCL6 DENND5A DNAJB4 DRAM1 DUSP1 DUSP2 DUSP4 DUSP5 EDN1 EFNA1 EGR1 EGR2 EGR3 EHD1 EIF1 ETS2 F2RL1 F3 FJX1 FOS FOSB FOSL1 FOSL2 FUT4 G0S2 GADD45A GADD45B GCH1 GEM GFPT2 GPR183 HBEGF HES1 ICAM1 ICOSLG ID2 IER2 IER3 IER5 IFIH1 IFIT2 IFNGR2 IL12B IL15RA IL18 IL1A IL1B IL23A IL6 IL6ST IL7R INHBA IRF1 IRS2 JAG1 JUN JUNB KDM6B KLF10 KLF2 KLF4 KLF6 KLF9 KYNU LAMB3 LDLR LIF LITAF MAFF MAP2K3 MAP3K8 MARCKS MCL1 MSC MXD1 MYC NAMPT NFAT5 NFE2L2 NFIL3 NFKB1 NFKB2 NFKBIA NFKBIE NINJ1 NR4A1 NR4A2 NR4A3 OLR1 PANX1 PDE4B PDLIM5 PER1 PFKFB3 PHLDA1 PHLDA2 PLAU PLAUR PLEK PLK2 PLPP3 PMEPA1 PNRC1 PPP1R15A PTGER4 PTGS2 PTPRE PTX3 RCAN1 REL RELA RELB RHOB RIGI RIPK2 RNF19B SAT1 SDC4 SERPINB2 SERPINB8 SERPINE1 SGK1 SIK1 SLC16A6 SLC2A3 SLC2A6 SMAD3 SNN SOCS3 SOD2 SPHK1 SPSB1 SQSTM1 STAT5A TANK TAP1 TGIF1 TIPARP TLR2 TNC TNF TNFAIP2 TNFAIP3 TNFAIP6 TNFAIP8 TNFRSF9 TNFSF9 TNIP1 TNIP2 TRAF1 TRIB1 TRIP10 TSC22D1 TUBB2A VEGFA YRDC ZBTB10 ZC3H12A ZFP36
Column: 41523_2022_450_MOESM17_ESM.xlsx-Sheet1-HALLMARK_NFKB_Signature
Caption: Supplementary File 4_Human NFKB gene signatures

Genes (6): CCL5 CX3CR1 ITGB1 KRAS SERPINE2 SHOX2
Column: 41523_2022_450_MOESM16_ESM.xlsx-Supplementary_File_4_C3Tag_gene-SLPI
Caption: In both datasets, we found that our C3Tag malignant cells gene signature (Supplementary File **4**)  Supplementary File 4_Human orthologue genes for the C3Tag constructed gene signatures

Genes (6): CCL2 DDX5 DYNLL1 KRT14 MRPS35 TUBB4B
Column: 41523_2022_450_MOESM16_ESM.xlsx-Supplementary_File_4_C3Tag_gene-CCL2
Caption: In both datasets, we found that our C3Tag malignant cells gene signature (Supplementary File **4**)  Supplementary File 4_Human orthologue genes for the C3Tag constructed gene signatures

Genes (7): JPT1 MMP13 MT2A RPL8 SLPI SPARC SPP1
Column: 41523_2022_450_MOESM16_ESM.xlsx-Supplementary_File_4_C3Tag_gene-SAA3P
Caption: In both datasets, we found that our C3Tag malignant cells gene signature (Supplementary File **4**)  Supplementary File 4_Human orthologue genes for the C3Tag constructed gene signatures

Genes (7): CXCL14 DEK EMB FABP5 PTX3 TLN1 WWP2
Column: 41523_2022_450_MOESM16_ESM.xlsx-Supplementary_File_4_C3Tag_gene-HMOX1
Caption: In both datasets, we found that our C3Tag malignant cells gene signature (Supplementary File **4**)  Supplementary File 4_Human orthologue genes for the C3Tag constructed gene signatures

Genes (6): ETFRF1 H1-4 HMOX1 JPT1 SDC2 TRPS1
Column: 41523_2022_450_MOESM16_ESM.xlsx-Supplementary_File_4_C3Tag_gene-CXCL2
Caption: In both datasets, we found that our C3Tag malignant cells gene signature (Supplementary File **4**)  Supplementary File 4_Human orthologue genes for the C3Tag constructed gene signatures

Genes (7): CXCL2 ETNK1 FBLN2 FTH1 RGS1 TRPS1 TSC22D1
Column: 41523_2022_450_MOESM16_ESM.xlsx-Supplementary_File_4_C3Tag_gene-MT2A
Caption: In both datasets, we found that our C3Tag malignant cells gene signature (Supplementary File **4**)  Supplementary File 4_Human orthologue genes for the C3Tag constructed gene signatures

Genes (7): COL5A1 IFI27 MT1A PRDX1 RPL10A S100A11 SMARCA5
Column: 41523_2022_450_MOESM16_ESM.xlsx-Supplementary_File_4_C3Tag_gene-HSPB1
Caption: In both datasets, we found that our C3Tag malignant cells gene signature (Supplementary File **4**)  Supplementary File 4_Human orthologue genes for the C3Tag constructed gene signatures

Genes (7): ADGRL2 CCL4 CXCL6 H2AZ1 HBEGF HMGB2 SFPQ
Column: 41523_2022_450_MOESM16_ESM.xlsx-Supplementary_File_4_C3Tag_gene-MMP3
Caption: In both datasets, we found that our C3Tag malignant cells gene signature (Supplementary File **4**)  Supplementary File 4_Human orthologue genes for the C3Tag constructed gene signatures

Genes (7): ANXA8 CMAS FABP4 FTL H2AZ2 PLAC8 S100A4
Column: 41523_2022_450_MOESM16_ESM.xlsx-Supplementary_File_4_C3Tag_gene-HSPA1A
Caption: In both datasets, we found that our C3Tag malignant cells gene signature (Supplementary File **4**)  Supplementary File 4_Human orthologue genes for the C3Tag constructed gene signatures

Genes (7): CCN5 EMP1 MED21 RSAD2 S100A4 SOD2 SRSF3
Column: 41523_2022_450_MOESM16_ESM.xlsx-Supplementary_File_4_C3Tag_gene-PTX3
Caption: In both datasets, we found that our C3Tag malignant cells gene signature (Supplementary File **4**)  Supplementary File 4_Human orthologue genes for the C3Tag constructed gene signatures

Genes (7): AEBP2 CTSV CXCL3 LAPTM5 NEDD4 RBM3 TNFRSF12A
Column: 41523_2022_450_MOESM16_ESM.xlsx-Supplementary_File_4_C3Tag_gene-ACTA2
Caption: In both datasets, we found that our C3Tag malignant cells gene signature (Supplementary File **4**)  Supplementary File 4_Human orthologue genes for the C3Tag constructed gene signatures

Genes (7): CCL22 CD3G CHCHD10 DUT EMP1 FOS SPTBN1
Column: 41523_2022_450_MOESM16_ESM.xlsx-Supplementary_File_4_C3Tag_gene-PROCR
Caption: In both datasets, we found that our C3Tag malignant cells gene signature (Supplementary File **4**)  Supplementary File 4_Human orthologue genes for the C3Tag constructed gene signatures

Genes (7): ANXA1 GSN H2AZ2 KRT6A PF4 PRKG2 WLS
Column: 41523_2022_450_MOESM16_ESM.xlsx-Supplementary_File_4_C3Tag_gene-RARRES2
Caption: In both datasets, we found that our C3Tag malignant cells gene signature (Supplementary File **4**)  Supplementary File 4_Human orthologue genes for the C3Tag constructed gene signatures

Genes (7): ANKH BIRC5 CCL3 ITGB1 MMP3 PPFIBP1 PTMA
Column: 41523_2022_450_MOESM16_ESM.xlsx-Supplementary_File_4_C3Tag_gene-FTH1
Caption: In both datasets, we found that our C3Tag malignant cells gene signature (Supplementary File **4**)  Supplementary File 4_Human orthologue genes for the C3Tag constructed gene signatures

Genes (7): AREG CYB5A EIF4A1 GNG11 PLA2G7 SOD2 TAGLN
Column: 41523_2022_450_MOESM16_ESM.xlsx-Supplementary_File_4_C3Tag_gene-CCL5
Caption: In both datasets, we found that our C3Tag malignant cells gene signature (Supplementary File **4**)  Supplementary File 4_Human orthologue genes for the C3Tag constructed gene signatures

Genes (7): ATP5MC1 C2CD5 CCL11 CLEC4E DYNLL1 EGR1 PCM1
Column: 41523_2022_450_MOESM16_ESM.xlsx-Supplementary_File_4_C3Tag_gene-FABP4
Caption: In both datasets, we found that our C3Tag malignant cells gene signature (Supplementary File **4**)  Supplementary File 4_Human orthologue genes for the C3Tag constructed gene signatures

Genes (7): ECM1 FTL KRT14 MGP PPFIBP1 PROCR SNRPB
Column: 41523_2022_450_MOESM16_ESM.xlsx-Supplementary_File_4_C3Tag_gene-CCL7
Caption: In both datasets, we found that our C3Tag malignant cells gene signature (Supplementary File **4**)  Supplementary File 4_Human orthologue genes for the C3Tag constructed gene signatures

Genes (7): FGFR1OP2 FTH1 GATM NT5DC2 PROCR SMC4 STMN1
Column: 41523_2022_450_MOESM16_ESM.xlsx-Supplementary_File_4_C3Tag_gene-MT1A
Caption: In both datasets, we found that our C3Tag malignant cells gene signature (Supplementary File **4**)  Supplementary File 4_Human orthologue genes for the C3Tag constructed gene signatures

Genes (7): ACTA2 C1QA CLEC4D CTSW EMB RARRES2 SUPT16H
Column: 41523_2022_450_MOESM16_ESM.xlsx-Supplementary_File_4_C3Tag_gene-CCL11
Caption: In both datasets, we found that our C3Tag malignant cells gene signature (Supplementary File **4**)  Supplementary File 4_Human orthologue genes for the C3Tag constructed gene signatures

Genes (6): ATRX CRABP2 ESD LMNA PMEPA1 PTHLH
Column: 41523_2022_450_MOESM16_ESM.xlsx-Supplementary_File_4_C3Tag_gene-DCN
Caption: In both datasets, we found that our C3Tag malignant cells gene signature (Supplementary File **4**)  Supplementary File 4_Human orthologue genes for the C3Tag constructed gene signatures

Genes (7): CCL7 CSRP2 HNRNPAB NME1 NPC2 PALMD PLA2G7
Column: 41523_2022_450_MOESM16_ESM.xlsx-Supplementary_File_4_C3Tag_gene-TAGLN
Caption: In both datasets, we found that our C3Tag malignant cells gene signature (Supplementary File **4**)  Supplementary File 4_Human orthologue genes for the C3Tag constructed gene signatures

Genes (7): AREG FGL2 FOSB GPX1 IL1RN LGALS7 PBRM1
Column: 41523_2022_450_MOESM16_ESM.xlsx-Supplementary_File_4_C3Tag_gene-CXCL6
Caption: In both datasets, we found that our C3Tag malignant cells gene signature (Supplementary File **4**)  Supplementary File 4_Human orthologue genes for the C3Tag constructed gene signatures

Genes (7): ATF3 BLVRB IER2 KRT14 RBP1 SERPINB6 TPM3
Column: 41523_2022_450_MOESM16_ESM.xlsx-Supplementary_File_4_C3Tag_gene-GSN
Caption: In both datasets, we found that our C3Tag malignant cells gene signature (Supplementary File **4**)  Supplementary File 4_Human orthologue genes for the C3Tag constructed gene signatures

Genes (7): CSN3 EIF5A FOSB PLGRKT SELENOM SLC48A1 STMN1
Column: 41523_2022_450_MOESM16_ESM.xlsx-Supplementary_File_4_C3Tag_gene-CHI3L1
Caption: In both datasets, we found that our C3Tag malignant cells gene signature (Supplementary File **4**)  Supplementary File 4_Human orthologue genes for the C3Tag constructed gene signatures

Genes (7): CD274 CD74 LTB NFIX NR4A1 PRDX6 TRPS1
Column: 41523_2022_450_MOESM16_ESM.xlsx-Supplementary_File_4_C3Tag_gene-FTL
Caption: In both datasets, we found that our C3Tag malignant cells gene signature (Supplementary File **4**)  Supplementary File 4_Human orthologue genes for the C3Tag constructed gene signatures

Genes (7): APOE CANX CARD19 FGFR1OP2 FN1 FOSB PMEPA1
Column: 41523_2022_450_MOESM16_ESM.xlsx-Supplementary_File_4_C3Tag_gene-SOD2
Caption: In both datasets, we found that our C3Tag malignant cells gene signature (Supplementary File **4**)  Supplementary File 4_Human orthologue genes for the C3Tag constructed gene signatures

Genes (7): ANXA2 ATP5ME LGALS1 SERBP1 SRXN1 TMEM123 TNFRSF12A
Column: 41523_2022_450_MOESM16_ESM.xlsx-Supplementary_File_4_C3Tag_gene-SERPING1
Caption: In both datasets, we found that our C3Tag malignant cells gene signature (Supplementary File **4**)  Supplementary File 4_Human orthologue genes for the C3Tag constructed gene signatures

Genes (7): DNAI7 ERGIC2 IL33R MGP RPS8 TSPAN3 TTC3
Column: 41523_2022_450_MOESM16_ESM.xlsx-Supplementary_File_4_C3Tag_gene-GDF15
Caption: In both datasets, we found that our C3Tag malignant cells gene signature (Supplementary File **4**)  Supplementary File 4_Human orthologue genes for the C3Tag constructed gene signatures

Genes (7): ADM COL8A1 FN1 IFI16 NTNG1 PRKG2 PTPRCAP
Column: 41523_2022_450_MOESM16_ESM.xlsx-Supplementary_File_4_C3Tag_gene-NEAT1
Caption: In both datasets, we found that our C3Tag malignant cells gene signature (Supplementary File **4**)  Supplementary File 4_Human orthologue genes for the C3Tag constructed gene signatures

Genes (7): AEBP2 CDKN2A GADD45B GCLM INTS13 PPIA RBM3
Column: 41523_2022_450_MOESM16_ESM.xlsx-Supplementary_File_4_C3Tag_gene-CYB5A
Caption: In both datasets, we found that our C3Tag malignant cells gene signature (Supplementary File **4**)  Supplementary File 4_Human orthologue genes for the C3Tag constructed gene signatures

Genes (7): ASH1L CTSK FOSB RAMP1 RAMP3 S100A10 TPM2
Column: 41523_2022_450_MOESM16_ESM.xlsx-Supplementary_File_4_C3Tag_gene-IL6
Caption: In both datasets, we found that our C3Tag malignant cells gene signature (Supplementary File **4**)  Supplementary File 4_Human orthologue genes for the C3Tag constructed gene signatures

Genes (7): BCL2 HBEGF MAN1A2 PCLAF PRR13 PTGES TUBB4B
Column: 41523_2022_450_MOESM16_ESM.xlsx-Supplementary_File_4_C3Tag_gene-GPX3
Caption: In both datasets, we found that our C3Tag malignant cells gene signature (Supplementary File **4**)  Supplementary File 4_Human orthologue genes for the C3Tag constructed gene signatures

Genes (7): APLP2 BLVRB CALM1 COL1A2 FABP4 FOS VIM
Column: 41523_2022_450_MOESM16_ESM.xlsx-Supplementary_File_4_C3Tag_gene-ESD
Caption: In both datasets, we found that our C3Tag malignant cells gene signature (Supplementary File **4**)  Supplementary File 4_Human orthologue genes for the C3Tag constructed gene signatures

Genes (7): BTG2 FOS IFIT2 LGALS3 SQSTM1 TIMP3 TNFRSF12A
Column: 41523_2022_450_MOESM16_ESM.xlsx-Supplementary_File_4_C3Tag_gene-CXCL3
Caption: In both datasets, we found that our C3Tag malignant cells gene signature (Supplementary File **4**)  Supplementary File 4_Human orthologue genes for the C3Tag constructed gene signatures

Genes (7): COL11A1 EMB ISG15 NPC2 PRDX1 RGS2 SERPINE2
Column: 41523_2022_450_MOESM16_ESM.xlsx-Supplementary_File_4_C3Tag_gene-CHCHD10
Caption: In both datasets, we found that our C3Tag malignant cells gene signature (Supplementary File **4**)  Supplementary File 4_Human orthologue genes for the C3Tag constructed gene signatures

Genes (7): CRIP1 GAS1 GPNMB HSPA1A NUCLEOLIN PHLDA1 USP34
Column: 41523_2022_450_MOESM16_ESM.xlsx-Supplementary_File_4_C3Tag_gene-SLC48A1
Caption: In both datasets, we found that our C3Tag malignant cells gene signature (Supplementary File **4**)  Supplementary File 4_Human orthologue genes for the C3Tag constructed gene signatures

Genes (7): ANKRD11 IL6 INSL6 RANBP1 RBP1 S100A10 TIMP1
Column: 41523_2022_450_MOESM16_ESM.xlsx-Supplementary_File_4_C3Tag_gene-GADD45B
Caption: In both datasets, we found that our C3Tag malignant cells gene signature (Supplementary File **4**)  Supplementary File 4_Human orthologue genes for the C3Tag constructed gene signatures

Genes (7): CORO1A CREG1 CRIP1 DUSP6 MED21 NKD2 SPIC
Column: 41523_2022_450_MOESM16_ESM.xlsx-Supplementary_File_4_C3Tag_gene-GCLM
Caption: In both datasets, we found that our C3Tag malignant cells gene signature (Supplementary File **4**)  Supplementary File 4_Human orthologue genes for the C3Tag constructed gene signatures

Genes (7): HBEGF HSPB1 IER3 IGFBP4 PDPN SEC61G TGFBI
Column: 41523_2022_450_MOESM16_ESM.xlsx-Supplementary_File_4_C3Tag_gene-FGL2
Caption: In both datasets, we found that our C3Tag malignant cells gene signature (Supplementary File **4**)  Supplementary File 4_Human orthologue genes for the C3Tag constructed gene signatures

Genes (7): ALDOA ARHGDIB FN1 GDF15 GLUL LGALS7 WLS
Column: 41523_2022_450_MOESM16_ESM.xlsx-Supplementary_File_4_C3Tag_gene-HSPA1B
Caption: In both datasets, we found that our C3Tag malignant cells gene signature (Supplementary File **4**)  Supplementary File 4_Human orthologue genes for the C3Tag constructed gene signatures

Genes (7): HSPA4 NINJ1 NKG7 NUPR1 RASSF8 S100A4 S100A6
Column: 41523_2022_450_MOESM16_ESM.xlsx-Supplementary_File_4_C3Tag_gene-PRDX6
Caption: In both datasets, we found that our C3Tag malignant cells gene signature (Supplementary File **4**)  Supplementary File 4_Human orthologue genes for the C3Tag constructed gene signatures

Genes (7): CMAS CTHRC1 CXCL10 GPX2 S100A6 SMARCC1 ZFP36L1
Column: 41523_2022_450_MOESM16_ESM.xlsx-Supplementary_File_4_C3Tag_gene-MUSTN1
Caption: In both datasets, we found that our C3Tag malignant cells gene signature (Supplementary File **4**)  Supplementary File 4_Human orthologue genes for the C3Tag constructed gene signatures

Genes (7): CTNNB1 ETNK1 FOS KRAS PLEKHB1 SAT1 SLC48A1
Column: 41523_2022_450_MOESM16_ESM.xlsx-Supplementary_File_4_C3Tag_gene-BLVRB
Caption: In both datasets, we found that our C3Tag malignant cells gene signature (Supplementary File **4**)  Supplementary File 4_Human orthologue genes for the C3Tag constructed gene signatures

Genes (7): COL3A1 CREG1 EIF4G1 IFI16 ISG15 LGALS7 S100A4
Column: 41523_2022_450_MOESM16_ESM.xlsx-Supplementary_File_4_C3Tag_gene-IFITM3
Caption: In both datasets, we found that our C3Tag malignant cells gene signature (Supplementary File **4**)  Supplementary File 4_Human orthologue genes for the C3Tag constructed gene signatures

Genes (7): CENPE DAP EIF4EBP1 ETFRF1 GYG1 KLF2 S100A6
Column: 41523_2022_450_MOESM16_ESM.xlsx-Supplementary_File_4_C3Tag_gene-HSPH1
Caption: In both datasets, we found that our C3Tag malignant cells gene signature (Supplementary File **4**)  Supplementary File 4_Human orthologue genes for the C3Tag constructed gene signatures

Genes (7): CA2 COL1A1 COTL1 MAGT1 MRPS35 PLIN2 PRDX5
Column: 41523_2022_450_MOESM16_ESM.xlsx-Supplementary_File_4_C3Tag_gene-HIST1H1C
Caption: In both datasets, we found that our C3Tag malignant cells gene signature (Supplementary File **4**)  Supplementary File 4_Human orthologue genes for the C3Tag constructed gene signatures

Genes (7): CDKN2A DDIT3 EMP3 FN1 GCLM RBM3 STAG1
Column: 41523_2022_450_MOESM16_ESM.xlsx-Supplementary_File_4_C3Tag_gene-PDPN
Caption: In both datasets, we found that our C3Tag malignant cells gene signature (Supplementary File **4**)  Supplementary File 4_Human orthologue genes for the C3Tag constructed gene signatures

Genes (5): CDKN2A PAFAH1B1 SPP1 TF TNFRSF9
Column: 41523_2022_450_MOESM16_ESM.xlsx-Supplementary_File_4_C3Tag_gene-IL1RL1
Caption: In both datasets, we found that our C3Tag malignant cells gene signature (Supplementary File **4**)  Supplementary File 4_Human orthologue genes for the C3Tag constructed gene signatures

Genes (47): ACTA2 BLVRB CCL11 CCL2 CCL5 CCL7 CHCHD10 CHI3L1 CXCL2 CXCL3 CXCL6 CYB5A DCN ESD FABP4 FGL2 FTH1 FTL GADD45B GCLM GDF15 GPX3 GSN H1-2 HMOX1 HSPA1A HSPA1B HSPB1 HSPH1 IFITM3 IL33R IL6 MMP3 MT1A MT2A MUSTN1 PDPN PRDX6 PROCR PTX3 RARRES2 SERPINA3 SERPING1 SLC48A1 SLPI SOD2 TAGLN
Column: 41523_2022_450_MOESM16_ESM.xlsx-Sheet1-C3TAG_DCIS_Cancercell_Signature
Caption: In both datasets, we found that our C3Tag malignant cells gene signature (Supplementary File **4**)  Supplementary File 4_Human orthologue genes for the C3Tag constructed gene signatures

Genes (50): AEBP2 AREG BIRC5 C1QA CD74 CDKN2A CMAS CRIP1 DEK DUT DYNLL1 EMB EMP1 ERGIC2 ETFRF1 ETNK1 FBLN2 FGFR1OP2 FN1 FOS FOSB H2AZ1 H2AZ2 HBEGF HNRNPAB JPT1 KRAS KRT14 LGALS3 LGALS7 MED21 MRPS35 PCLAF PLA2G7 PMEPA1 PPFIBP1 PRKG2 RBM3 RBP1 S100A10 S100A11 S100A4 S100A6 SERPINE2 SPP1 STMN1 TNFRSF12A TPI1 TRPS1 TUBB4B
Column: 41523_2022_450_MOESM16_ESM.xlsx-Sheet1-C3TAG_Tumor_Cancercell_Signature
Caption: In both datasets, we found that our C3Tag malignant cells gene signature (Supplementary File **4**)  Supplementary File 4_Human orthologue genes for the C3Tag constructed gene signatures

Genes (46): ADM APOE BLVRB CCL11 CCL2 CCL7 CHCHD10 CREG1 CTSK CXCL2 CXCL3 CXCL6 CYB5A DDIT3 EIF4EBP1 ESD FABP4 FGL2 FTH1 FTL GCLM GLUL GSN HMOX1 HSPA1A IFI16 IL33R IL6 MMP3 MT1A MT2A NUPR1 PDPN PLIN2 PRDX1 PRDX6 PROCR PRR13 PTX3 RARRES2 SAT1 SLC48A1 SOD2 SQSTM1 SRXN1 ZFP36L1
Column: 41523_2022_450_MOESM16_ESM.xlsx-Sheet1-C3TAG_DCIS_Fibroblast_Signature
Caption: In both datasets, we found that our C3Tag malignant cells gene signature (Supplementary File **4**)  Supplementary File 4_Human orthologue genes for the C3Tag constructed gene signatures

Genes (49): ACTA2 ANKH ANXA2 CCN5 CDKN2A COL1A1 COL1A2 COL3A1 COL5A1 COL8A1 CRABP2 CRIP1 CSRP2 CTHRC1 DYNLL1 EGR1 EMB EMP1 FN1 FOS FOSB GAS1 H2AZ2 HBEGF HMGB2 IGFBP4 ITGB1 KRAS KRT14 LGALS7 MGP MMP13 PMEPA1 RBM3 RBP1 S100A10 S100A4 S100A6 SDC2 SERPINE2 SMC4 SPP1 STMN1 TAGLN TNFRSF12A TPM2 TRPS1 TSC22D1 WLS
Column: 41523_2022_450_MOESM16_ESM.xlsx-Sheet1-C3TAG_Tumor_Fibroblast_Signature
Caption: In both datasets, we found that our C3Tag malignant cells gene signature (Supplementary File **4**)  Supplementary File 4_Human orthologue genes for the C3Tag constructed gene signatures

Genes (47): BLVRB CARD19 CCL22 CCL3 CCL4 CCL5 CD274 CLEC4D CLEC4E CREG1 CTSV CXCL10 ESD FABP4 FABP5 FTH1 FTL GADD45B GCLM GDF15 GPNMB GYG1 HMOX1 HSPB1 IFI16 IFIT2 IL1RN INSL6 ISG15 NINJ1 NPC2 PF4 PLGRKT PRDX1 PRDX5 PROCR PTGES RAMP3 RSAD2 SERPINB6 SLC48A1 SLPI SOD2 SPIC TMEM123 TNFRSF9 TSPAN3
Column: 41523_2022_450_MOESM16_ESM.xlsx-Sheet1-C3TAG_DCIS_Immune_Signature
Caption: In both datasets, we found that our C3Tag malignant cells gene signature (Supplementary File **4**)  Supplementary File 4_Human orthologue genes for the C3Tag constructed gene signatures

Genes (47): ANXA1 ARHGDIB ATP5MC1 BCL2 BTG2 CD3G CORO1A COTL1 CTSW CX3CR1 DDX5 EIF4A1 EIF5A FN1 FOS FOSB GATM GPX1 IER2 JPT1 KLF2 LAPTM5 LMNA LTB NKG7 NME1 NUCLEOLIN PLAC8 PPIA PTMA PTPRCAP RANBP1 RBM3 RGS1 RGS2 RPL10A RPL8 RPS8 S100A4 S100A6 SERBP1 SFPQ SNRPB SRSF3 TGFBI TLN1 VIM
Column: 41523_2022_450_MOESM16_ESM.xlsx-Sheet1-C3TAG_Tumor_Immune_Signature
Caption: In both datasets, we found that our C3Tag malignant cells gene signature (Supplementary File **4**)  Supplementary File 4_Human orthologue genes for the C3Tag constructed gene signatures

Genes (50): AEBP2 ALDOA AREG ATF3 C2CD5 CA2 CALM1 CMAS CSN3 CXCL14 DAP DNAI7 DUSP6 EMB EMP3 ETFRF1 ETNK1 FGFR1OP2 FN1 FOS FOSB GPX2 HBEGF IER3 IFI27 INTS13 ISG15 KRAS LGALS1 LGALS7 MED21 MFGE8 MGP MRPS35 NPC2 NR4A1 PHLDA1 PLA2G7 PLEKHB1 PPFIBP1 PRKG2 PTHLH RAMP1 RASSF8 SMOX SPP1 TF TIMP1 TNFRSF12A TUBB4B
Column: 41523_2022_450_MOESM16_ESM.xlsx-Sheet1-C3TAG_Tumor1_Cancercell_Signature
Caption: In both datasets, we found that our C3Tag malignant cells gene signature (Supplementary File **4**)  Supplementary File 4_Human orthologue genes for the C3Tag constructed gene signatures

Genes (50): ADGRL2 ANKRD11 ANXA8 APLP2 ASH1L ATP5ME ATRX CANX CDKN2A CENPE COL11A1 CTNNB1 ECM1 EIF4G1 GNG11 H1-4 HSPA4 ITGB1 KRT14 KRT6A MAGT1 MAN1A2 NDUFA13 NEDD4 NFIX NKD2 NT5DC2 NTNG1 PAFAH1B1 PALMD PBRM1 PCM1 S100A4 SEC61G SELENOM SHOX2 SMARCA5 SMARCC1 SMC1A SPARC SPTBN1 STAG1 SUPT16H TIMP3 TPM3 TRPS1 TTC3 USP34 WLS WWP2
Column: 41523_2022_450_MOESM16_ESM.xlsx-Sheet1-C3TAG_Tumor2_Cancercell_Signature
Caption: In both datasets, we found that our C3Tag malignant cells gene signature (Supplementary File **4**)  Supplementary File 4_Human orthologue genes for the C3Tag constructed gene signatures

Paper: PMC9293914
